Paper: PMC6345028 (part 4 of 12)
Source: Rummagene, which extracts columns of genes from supplementary tables. Genes are given as human symbols even where the study used another organism, and not in the table's order.

Column: 13073_2019_615_MOESM7_ESM.xlsx-Cluster_4-ENSEMBL
Caption: between hFK and organoid nephron cell types (Table 2, Fig. 3e, f, Additional files **7**)  Combined nephron conserved markers. Combined nephron cluster markers and associated GO terms. (XLSX 673 kb)
Genes (804): S100A4, CNPPD1, MRPS35, RAD51AP1, SPINT2, SAT1, TMEM123, CDKN2AIP, NPC2, ZNF385D, RPL22, NDRG2, GOLIM4, DCXR, NAMPT, TMSB15A, LSM2, TPM1, EPB41L2, C21orf58, PRCP, GOT2, TMEM213, CNOT11, HSPD1, RPS7, LAMA4, IVNS1ABP, ANXA11, BRCA1, ATP6V0E1, PCDH7, KCTD1, PDHX, THSD7A, N4BP2L2, RPL38, FAM111B, TMEM52B, RPL26, BID, PGM2L1, TRIM38, GINM1, ATG14, NOTCH2, SLC2A11, NREP, PTRH2, CBR1, TKT, SIM1, EID1, HMGA2, ASPH, HLA-DMB, ICA1, FAM169A, COL9A1, DPP4, SLC39A1, NR2F1, PPID, WDR91, MTCH2, ACSM3, CENPM, PRPS2, DZIP1, UNC119, C12orf75, TMEM231, MLLT3, EIF4E2, GRB14, NPEPPS, IWS1, MXD1, WDR73, MARVELD2, RPL23A, PTBP3, UBB, EIF3M, NCALD, RBPMS, SLC9D1, MAL2, MIEN1, SLC35F2, RPS19BP1, MAP3K20, CINP, YWHAG, CAAP1, BEX3, CAPN1, MBP, SCML1, SMIM24, ZNF443, TRPT1, ETV5, PTPN3, CDK7, PNP, CNTLN, CRYL1, GGCT, RPL27A, LTA4H, TACSTD2, COL2A1, FIS1, RPS13, YPEL2, LTBP4, UGDH, CENPU, HOXB8, SEPTIN2, TCF21, METTL2A, GSKIP, TSLIG3B, PIK3C2A, CBLB, KRABD5, SDC2, CA12, SLC25A5, TMEM41A, RPL37A, FTL, FRMD4A, APH1A, NOB1, ACOT13, DNAJC9, TPD52L1, HSPE1, CTNNB1, FN1, RRM2, FAM107B, WDR18, IPO8, ATG5, RPS23, PEBP1, RPL8, LAS1L, ROCK2, CEP15, HEBP2, H3-3B, FAM177A1, ITGA2, ZNF581, RPS21, GPRC5C, COX5B, TESMIN, RIDA, EFNA4, CDCA5, SELENOT, RPL35, USP39, CD63, DNAJC2, TOP2A, ORC6, PLTP, G6PD, METAP1, MID1, OLA1, TRPS1, PATZ1, RAB11FIP2, STARD10, STX3, MLF1, MAP3K1, OPA1, TSPAN8, DALRD3, ETV1, PLEKHA1, HOOK1, BEX5, CLU, HSPH1, SYT1, GSTM4, RPL37, MSANTD4, RPS19, CSTPP1, SECISBP2, IPO5, DEK, RPL9, NDUFC1, RDH11, MITF, RPS2, RPS14, EPS8, EEF1B2, COX16, LRRFIP1, SH3RF1, LBH, SYS1, ASPM, ABRACL, CYS1, SERF2, CDK1, SDHAF3, GBE1, HOXB2, CENPH, ID3, CSRP2, EPHA4, SAV1, UBE2C, DNAJB1, PRKAB1, RIOK2, PUF60, GPR160, TRIM24, EPCAM, BST2, CYCS, LIPA, TCIM, HSD17B7, SMS, HOXB4, MPC1, RAB3IP, PLA2G12A, CYB5A, FUNDC1, CLDN7, ZCCHC17, SNRNP27, COL9A2, PRC1, MTURN, IRS2, CLDN6, BTG1, MIDN, TOM1L1, LYPD1, HOXC6, MAN2A1, GJC1, AP1M2, RPL32, GLA, RPS8, MAGI1, TMSB4X, RPL12, MCCC1, DCP2, SNTB2, GTPBP8, ITGB8, CEBPD, SERPINE2, NMRAL1, TENT4B, DSTN, SMC3, RPSA, ZNF627, KDF1, BNIP3, TES, ANKS1A, DMAC2, ATP6V0B, C1orf210, FMN1, COTL1, RAB25, JPT1, MPC2, RPS18, KCNJ15, GJA1, ATP1B1, HDHD3, BTBD10, EMX2, EIF3H, SLC25A6, LAMB1, RBM7, SYNE4, PRKAR1A, MTSS1, BEX1, VAMP2, MKI67, APRT, CLCN5, SNAI2, CACYBP, KLF6, CDCA4, TCP1, GNB2, CCDC88C, ANXA2, SUPT16H, PRRG4, VAPB, GOT1, FGD4, MAD2L1, FAR2, GPI, ULK3, RPS4X, CDC37L1, AKR1B1, SNCA, FAM111A, CRABP2, DNAL4, TFAP2A, BCL2L12, CPVL, SLC12A2, VCF1, VAV3, H2AZ1, STXBP3, HOXD8, POLR3D, TCAF1, CALD1, PRKAA2, PPDPF, DCDC2, RTKN, IER3, RPL7, DNAJC24, SHMT1, ANK3, HOOK2, AKR1A1, WARS2, HOXC8, TMPO, CENPW, KIF9, NAA15, NUAK2, NPHP1, CLSPN, TSPAN15, STK38, MFHAS1, UTRN, CST3, ZNF33A, SVIP, POC1B, SLIT2, OAT, BAG6, RABL2B, ENO1, NDUFA5, SEPTIN11, SPATC1L, IGFBP7, JAG1, DCTD, CCND1, PNKD, MAP1B, ATP5F1C, PROX1, RNF130, TNFRSF1A, TP53, TMEM179B, MRPL54, TBC1D9, ABLIM1, KRT19, ACVR1B, PCLAF, SCIN, HOXB6, DYM, ARSL, NEFM, CC2D2A, TNFRSF11B, SCUBE3, HDAC8, HLA-C, TWF1, JMJD6, FAM110B, MYL6, PRSS8, GNAQ, MST1, RPL31, GTSE1, RPL3, VIM, CCDC198, FSCN1, DUSP6, TNNT1, RPS29, EGFL7, ALDH1A1, CNN2, ARSD, RPL14, MYL6B, ACAA2, TPGS2, CRISPLD1, SH3PXD2A, RPLP2, BPGM, ECH1, KATNA1, CAPG, TMEM125, PDGFA, SYTL2, TMEM258, NAT9, EMP3, IGF2BP3, MTFR1, HOXB9, RPS12, TMEM256, HMGB2, FLRT3, RPL13A, ATP2B1, ARHGEF16, AP5M1, MECOM, TMTC3, ADGRG2, XRCC2, CNDP2, FBN2, ANP32E, TMED4, RAB9A, TUBA1A, DMKN, RDH10, PCBD1, CCDC167, PODXL, FNBP1L, COG1, PTP4A1, EPHX2, BCL11A, DBI, VPS26C, HLA-DQB1, ITM2B, TBC1D1, ANKRD37, UQCRH, SERINC2, LRRC49, WLS, SH3YL1, EFNB1, FADS1, NFXL1, NEDD9, SLF1, CRB3, LYPD6B, ATP5ME, EPB41, BDH2, TJP2, RAB38, LDAF1, HOXA6, MGLL, TOMM7, ZNF567, RPL19, PHGDH, CCNB2, CLN8, PBK, ELF3, SOX11, HS2ST1, TMEM80, TMEM11, CLDN4, CDKL2, NPNT, LSM7, RPL28, RASL11B, MAL, EVA1A, SLC25A39, TRIB2, BMP4, RBM28, PCNA, PCGF6, CCNB1IP1, FKBP4, SEM1, LDB2, MYL12B, KITLG, PON2, SMIM30, LSAMP, RPS11, SOX9, S100A10, POU3F3, SNX29, RPS20, GNG11, RACK1, RIPK4, KRT18, TMEM59, NUDT22, DPEP1, WT1, UBA52, HES1, CALM2, TIMP1, UROS, ASL, EIF3F, RPS16, NR2F2, NUCB1, NET1, MLLT11, SLC8A1, CAMKMT, CENPF, ARL8B, CEP78, SPIN2B, NIPSNAP1, GPX1, PRDX6, RPLP0, RBP1, ARG2, SMUG1, ATPAF2, MAPKAPK3, RCC2, CCDC32, LAMA1, ESRP1, TPX2, ATP6V0E2, RGS4, KRAS, CDC42SE1, HLA-A, NUDT11, CTSH, SPP1, RPS6, CCN1, RABL2A, YBX1, SPINT1, DCAF16, ARL4C, IMPA2, PRR14, HOXB7, DPYSL4, TMED3, GADD45B, LRIF1, RBM47, MYL9, CYSTM1, ARHGEF28, COBLL1, FOXJ1, HIPK2, DNMT1, SLC35B4, DRAM2, FILIP1L, HCCS, NCAM1, PRMT6, ATP10D, LMBRD1, BLNK, CASP6, RPL39, VAMP5, RPL18, LRRC61, ZNF799, STOML2, POLR1F, HMGA1, HPN, GLIS3, ZNF33B, LDHB, CLDN19, TPMT, THG1L, MAZ, BMS1, LUC7L3, GGH, GSPT2, DNAJC19, RPL18A, SORBS2, HOXB3, GPRC5B, PMAIP1, CSPP1, FANCA, NBAS, TUBB2B, CCDC34, SELENOF, GLRX, RPS27A, LLGL2, RPL23, NEK9, FAM221A, FAM162A, BRCC3, TYMS, UBAC2, COX5A, SRSF5, TP53I3, RHOT1, ZC3HAV1, ATP5IF1, LCMT1, RPS27, TUBA1C, LIMCH1, SKP1, DHTKD1, NCOA7, ROBO2, OCIAD2, EMD, HNRNPA2B1, FRA10AC1, RPL30, CDKAL1, LRATD1, AIG1, TK1, RPS9, MRPS12, C1orf54, SPOCK2, RPS26, NCOA2, UGT8, RPS5, WDR83OS, FAM171A1, PSAT1, CLDN3, YKT6, FKBP2, ETV4, SLC29A2, SMIM8, ARHGAP8, KRT8, RPL7A, CPXM1, COX19, QSOX1, EIPR1, LRATD2, SFRP2, VMA21, VAMP8, TSC22D1, BSG, UHMK1, PCOLCE, UTP14A, TNFRSF12A, RPS28, POLR1D, ADGRF1, RPF2, GIPC1, PPAT, PDLIM2, ATP5F1E, NASP, GDE1, NTRK2, QTRT2, APEH, GATA3, MTRES1, UCHL1, RPL6, RNF43, GNAI1, TXN, MED29, PRPS1, RPS25, TUBA1B, RPS15A, VMP1, FEN1, AGPAT2, HMGB3, INTS13, DYNLRB1, SON, SESTD1, RPL29, GADD45A, TPT1, SEC13, CLDN5, NPM1, COX7C, CD83, RPS3, DSTYK, GINS2, SAAL1, E2F4, IL17RD, RGL3, TSPAN3, HOXC10, COX4I1, ZFHX3, SPARC, RALBP1, ALDH7A1, BICC1, BCL2L13, OVOL1, DCPH1, HOXA10, AFG3L2, MYO6, CIAO2B, FTSJ3, HSPB1, GSTP1, WFDC2, RPL4, IRF2BP2, NIPSNAP3A, RPS10, RPLP1, CYYR1, HOXB5, BTBD7

Column: 13073_2019_615_MOESM7_ESM.xlsx-Cluster_5-Gene
Caption: between hFK and organoid nephron cell types (Table 2, Fig. 3e, f, Additional files **7**)  Combined nephron conserved markers. Combined nephron cluster markers and associated GO terms. (XLSX 673 kb)
Genes (807): DAPL1, METRNL, CUBN, CERS2, GARIN5A, TMED5, TNIK, CCDC198, SMIM15, SPA17, SGK1, PRODH2, CPVL, BABAM1, ANXA4, SIX1, VEPH1, RGS9, EID1, RHNO1, NOC2L, EPDR1, ELF3, GLIS3, RPS9, SPEF2, GOT1, SLC4A4, MOK, ATF7IP2, SUCLG1, RPL12, LACTB2, RPS2, AKR1C3, NPC2, KPNA6, MACIR, RPL8, ABCB1, ETFB, RPL11, SUSD3, KLHDC8B, PLAGL1, PCP4, BANF1, SLC39A14, HDHD3, CCDC191, GPC6, DRC9, STX3, TM4SF4, SCAMP5, PPA1, FYN, HES1, CRYL1, NEK11, PODXL2, TTC38, KIF9, FLOT2, DRC3, LARP1B, LEF1, ITGA2, GPR162, CENPS, DCAF6, NME7, CASP9, ZNF385D, GPC3, NR1H4, RABAC1, LGMN, CALM2, CHCHD5, PLEKHA5, ITGA1, CSPP1, RPS3A, SERPINF1, COMMD8, VCAN, SMPD1, RNF130, STRADB, CHMP4A, RBM38, COX8A, COA3, EAF1, MAGI2, TMCO1, DNAAF4, PLS1, PRELID1, FLRT3, A1CF, GSTM4, IL32, MDH1B, EDEM2, PKP2, QPRT, MT1X, RUVBL1, RPL24, FBXO17, RAB29, C15orf61, NIPSNAP1, RPL32, DCPH1, BMP4, BCDIN3D, DCXR, TMEM176A, SLC16A4, CBX1, MYG1, TGIF1, RPLP2, FUS, DSEL, NUP93, PCMTD2, GLYCTK, ZNF226, RPS18, ACAT1, CFAP126, FAM107B, IFT57, PAX8, RFNG, NTRK2, RPUSD4, GPR176, SLC44A3, TNFRSF19, PCLO, MME, LRRTM1, PDK2, JUND, ACOT11, WLS, CREM, GLYATL1, KGD4, CCSER1, TRAF4, HEXB, SCP2, PEPD, FUOM, CRYZ, BTD, ATG2B, CYC1, SLC22A5, COQ4, EPHX2, UBN1, UGT3A1, YPEL2, EPHA7, FREM1, RPS27A, ATP5F1A, RPL9, B9D2, CALM3, LYPLAL1, B4GALT1, TPMT, TES, LGALS2, SORBS2, HOOK1, VIL1, CCNG1, PHLDA1, COX6A1, ALDH9A1, SNX7, CDK10, CIMAP3, MRPS33, SEPTIN10, WDR91, BLVRA, DCAF8, GJB1, GPR108, CLDN3, RPL19, DDX10, LRRC1, MRPL32, C1GALT1, TXN, NDUFS7, BSG, PATJ, MECOM, WDR93, SLC9D1, PIGH, PLEKHF2, AIF1L, DNM1, ARHGAP18, DDT, PTGR1, ARPC3, MAP7, TMEM169, APH1A, STAT1, ENO1, CLIC1, CFAP298, IFT81, MCAT, ACD, PRDX6, HOGA1, PARS2, DAB2, PSMD1, HSD17B14, PAN2, AIG1, SYTL1, ADAMTS15, MDH1, TSPAN18, WFDC2, TRAPPC6A, STARD7, CDKL5, OSCP1, LARGE2, UTP4, DPEP1, SLC51B, EBP, RNF180, RACK1, RPLP0, MRPS22, CCN1, C16orf46, GUSB, GLS, KRT18, DECR2, MAOB, LYRM1, LRRIQ1, DHRS7B, RGS3, NPM3, CLEC18A, RFC4, LAMA5, FXYD2, CHMP2A, NT5C3B, ATP5MJ, DNAI7, KIF21A, CTSC, PTRH1, BIN1, GATM, SYTL2, IFT20, COBLL1, TBC1D7, LRRK2, SMS, TMED3, PRKAR2B, GTF2H5, RFC5, CCDC160, ADHFE1, NTN4, SAMM50, JAG1, COL18A1, MRPL23, ACSL3, GRB7, EXOSC4, TMEM150A, C6orf118, CYSTM1, RIDA, SHISA2, COBL, AP2S1, USP21, IFTAP, KIF13B, AKR1A1, FMC1, STEAP2, MSRB1, GPX1, LMO7, MGST3, HMGA2, ALPL, APOM, ZSWIM6, BCAM, OSR2, FGFR3, NR2C2AP, PKHD1, PCBD1, ACOT13, DOK6, RPL26, VAMP8, RAB3IP, SH3BP5, DRAM1, CPPED1, OLA1, MRPS5, SMIM1, DPH6, MAGED2, PRMT9, LAMP5, GK, MPC2, RPL22, COA1, SOX4, RPL10A, CCDC24, DHRS12, IGFBP4, CAPSL, ASPH, RIPK2, NEDD9, SYNJ1, FAT1, IGFBP7, LFNG, SHROOM4, COA5, SLC39A4, HSPD1, RAB38, SYAP1, LGALS8, FAHD1, AQP6, NRGN, CD74, VAV3, ASAH1, PLGRKT, CISD1, NEIL1, RAB5B, DBI, BCAS3, ZBTB20, IGF1R, TATDN1, CLDN1, NUP50, ENTPD5, GPX3, DYNLT2B, DNAH7, CAV2, CARMIL1, TEKT2, WDR12, RPS17, PRR5, IMPA2, RAB9A, GLB1L2, TRPM3, SMTN, DTD1, AUH, USH1C, SPAG8, ATOX1, ARHGEF16, PMM1, SPATA2, COMT, SIAE, CHLSN, RHOBTB1, NDUFA8, ASB9, SF3B5, EEF1B2, AKAP5, NEU1, CERT1, RPL21, ZNF503, HADHA, ATP6V1D, HGD, ALDH1A1, RSPH1, NIPA2, CNDP2, AGTRAP, UBE2E2, SEPTIN7, RPS28, ARHGAP24, RPS15A, PLA1A, SLC27A2, IFITM1, ALG3, SMIM12, ATP5PO, AK4, SMPDL3A, RPL18A, SDR39U1, GALM, NRXN2, DDC, MAPKAPK3, NDUFB9, MST1, RASSF7, RPL10, TMEM53, CLU, PDZK1, CDK13, IQUB, SPEF1, MPP1, TENT4B, GLT8D1, SLC25A5, C1orf210, KANSL1L, RPL17, COX20, PTGR2, EAF2, CLUH, FANK1, MAF, UBXN11, MAP3K1, PRXL2A, QTRT1, EGFL7, RPS6, SLC32A1, MNS1, PDE11A, DALRD3, ASS1, SMIM24, PPIB, ZC3HC1, TMEM176B, SRGAP1, CLEC18B, PACRG, PMF1, SNX2, BIVM, CUTA, SLC2A11, RBMX2, ATIC, NME5, SLC3A1, SMAD7, IGSF10, PRCP, LIAT1, FBH1, SLC44A4, RPL14, BLOC1S5, NCALD, CLDN5, HMGB1, SNUPN, BCL2L13, IFITM3, ALDH2, RPS24, KCNJ15, CFAP44, SLC37A4, CYB5A, SNTB1, GPER1, TMEM101, MORN2, MICOS13, DNPH1, ADO, BST2, RPS27L, CCDC74B, DDX49, PFN2, MT1E, CETN2, KRT8, B2M, ZNF701, ACMSD, SDF2L1, CYS1, CTTNBP2, MRPS25, ESAM, ATP5F1E, BPGM, H2BC5, RPL27, MTMR11, COA4, GALNT11, TTYH1, HNF4A, CAPN1, KIF12, ABHD14A, BHMT, AGPAT3, SMAGP, DCDC2, UBXN10, RGS10, CAMK2D, HNRNPDL, DRC10, SRBD1, ENPP1, BKGD, ZNF281, SENP8, ANGPT1, APOA1, SPINT2, ODC1, RPS7, SNCA, MPST, BLMH, DPP4, MRPL3, IL17RD, UGCG, NHERF1, PIERCE1, OXA1L, COL2A1, PTMA, RASSF8, ACAA2, NUDT16, ARSL, ITGAV, TSPAN12, SORD, KCNJ16, PRLR, GSTP1, FAH, RPL18, ZNF385B, POLDIP2, BMPR1B, KIAA0753, COX7C, UQCRQ, RPL7, FUZ, SUCLG2, ARHGAP6, CTTNBP2NL, PLTP, NET1, OCEL1, TRIM25, RPL35A, RAI14, SLC25A14, S100A10, FARP1, RPS23, TMEM80, RBM47, PCYT2, FTL, RERG, ATP10D, AHCYL1, SEMA3D, CARS1, ANAPC15, SLC16A10, TBC1D17, TECR, CTHRC1, CFAP70, GSTK1, STAU1, MITF, LYRM2, STK16, TCEA3, ERBB2, ANP32A, GRIN2A, KHK, RPS5, PPIL6, RPL27A, RRP9, IFI27L1, GPR160, ATP5MC1, KCNE3, PHYHIPL, PLIN3, PRRG4, TNFRSF12A, BTRC, TUBGCP2, ESRRA, CRELD1, EBNA1BP2, WIPI1, RPL13, DRC4, C3orf85, EPN2, LDHB, ATP6V1F, DAD1, ATP1B1, MED11, RPS11, SPATS2L, PSMB4, ECE2, METTL9, MGMT, MT-CYB, MDH2, TUBA1A, GMPR2, PPFIBP1, IFT27, CAPN12, TMEM256, CLCN5, PFDN5, JADE3, SRSF2, MAN1A2, IL10RB, MET, CDH2, EMX2, MTSS1, MRPL11, RPL34, SLC25A6, ATP5IF1, SLC29A4, CCNB1IP1, ETFA, EPS8L2, MRPL15, SYT1, DDX5, UTP20, LRP2, GCHFR, SUGP1, NR2F2, TSTD1, ADAMTS16, MTPAP, PHGDH, CDH6, ALDH6A1, STX4, PCCA, SDHAF3, FBXL15, SLIT3, HCFC1R1, ALDH1A2, ARMC3, NHERF4, THBS1, ACAA1, HPN, AIFM1, PRPF31, KLF6, RPS14, BEX1, BBS12, SPP1, DRC1, RNF114, PPP1R16A, CA2, VMP1, HSBP1, PRR13, UGT2B7, ASRGL1, FAM229B, SCO2, HAAO, SPSB2, PARD6B, PRDX4, COX6B1, MARVELD3, CCDC150, RPS19, NIT2, ARL4C, DYNC2LI1, PLXNB2, ANK3, A4GALT, YWHAZ, ARSJ, DCTPP1, RPL13A, HOMEZ, CRABP2, GRB14, BCL2L1, DHRS4L2, SLC39A5, SPATA17, ADAMTS1, RPL29, PRKAR1B, TRAPPC2L, EMID1, MAFG, SETD3, PLOD2, UGT8, FAM221A, SAMD13, ARL6IP5, MYO6, ATP5MC3, TPT1, GPRC5C, LIPG, HOXA10, RPSA, GCSH, ADAMTS9, GNG11, CCDC146, CYBA, SON, DPCD, SYNE1, RGS14, AGRN, CDIP1, USP40, CFAP53, TLE6, LIMCH1, LAMA1, TBC1D1, TUBB4B, SERPINF2

Column: 13073_2019_615_MOESM7_ESM.xlsx-Cluster_5-ENSEMBL
Caption: between hFK and organoid nephron cell types (Table 2, Fig. 3e, f, Additional files **7**)  Combined nephron conserved markers. Combined nephron cluster markers and associated GO terms. (XLSX 673 kb)
Genes (804): HADHA, ADAMTS16, YWHAZ, ADAMTS15, GCHFR, RPL22, C1GALT1, HOGA1, BKGD, ATP6V1D, HGD, SMAGP, STARD7, UBXN11, COMMD8, STRADB, RPS9, YPEL2, LAMP5, HDHD3, KRT8, SHISA2, DDX49, DRC10, ERBB2, UBE2E2, BBS12, SORBS2, EXOSC4, SON, RPL29, RGS3, SYT1, VAV3, SGK1, COBL, MAGED2, IMPA2, TGIF1, HAAO, IFT81, ALDH1A1, SYNJ1, CA2, GMPR2, LGMN, C3orf85, STAT1, AGRN, LAMA1, JADE3, FTL, SMPD1, CRYZ, DCPH1, CCDC150, EMX2, TUBA1A, TMEM101, NTRK2, CDH2, RPL12, PFDN5, TBC1D1, COQ4, PRR5, UGT3A1, SLC44A4, CHLSN, GPC3, PLIN3, MAN1A2, PRODH2, ACD, RSPH1, GALNT11, AIF1L, SRGAP1, TES, RPS17, PACRG, SLC27A2, ARHGAP18, CLU, IGF1R, TRAF4, STX4, LDHB, ARL6IP5, TMED5, WDR91, ATOX1, DCDC2, SDHAF3, ADAMTS9, GUSB, AKAP5, SNTB1, IGFBP7, FXYD2, ACOT13, MTSS1, CYB5A, BCL2L13, DDT, DCAF6, LGALS8, SPP1, C15orf61, CCNB1IP1, DAD1, MICOS13, UBN1, DCXR, BTD, SLC39A5, MAOB, CISD1, ATG2B, PLXNB2, SLC4A4, H2BC5, JUND, RPS18, FYN, FUOM, PRCP, AIG1, PLTP, MRPS33, ALG3, USH1C, RPL32, MRPL3, COBLL1, DNAAF4, MAP3K1, BCDIN3D, MRPS25, CD74, RPS14, EDEM2, MECOM, CHMP2A, S100A10, NOC2L, KLF6, AIFM1, SERPINF1, CAPSL, CFAP126, MRPS22, HMGA2, HCFC1R1, ELF3, PIGH, CARMIL1, IFI27L1, UGCG, NUP93, ENPP1, ITGA2, CARS1, MAPKAPK3, RGS9, PRLR, HSD17B14, TRAPPC6A, SLC51B, LARGE2, ANXA4, RFC4, MET, PLEKHF2, AGTRAP, GNG11, ARSJ, VCAN, BHMT, NEDD9, TSPAN12, NET1, MGMT, TCEA3, VIL1, RPL18, NTN4, APOA1, DNPH1, ABCB1, MPST, SIX1, PPFIBP1, EPDR1, RPLP2, IQUB, SLC25A5, MSRB1, HES1, SLIT3, PDE11A, GLT8D1, ESAM, EPN2, GRB14, RPLP0, NRXN2, DYNC2LI1, KIAA0753, IFITM3, STK16, CREM, TPMT, SPEF2, GPRC5C, CUBN, RPS11, AHCYL1, RPUSD4, ACOT11, TTYH1, CLIC1, TNFRSF12A, DYNLT2B, PCCA, MCAT, MAGI2, DCTPP1, SPATS2L, DNAH7, KIF21A, RPL21, ARHGAP6, TMCO1, RPS27A, NHERF1, DNAI7, KCNJ15, EBNA1BP2, NR1H4, RAB3IP, UGT2B7, FREM1, OSR2, COA5, TMEM53, ARSL, MNS1, PDK2, PLAGL1, FGFR3, DTD1, BST2, CLUH, RPL13A, NR2F2, EPS8L2, GOT1, CFAP53, ADHFE1, VAMP8, TNIK, ATP5MC1, SPATA17, NCALD, NUDT16, FAM229B, GATM, CCDC160, CNDP2, LIAT1, KIF9, CASP9, WDR93, STX3, RHOBTB1, ADAMTS1, RAB9A, SLC37A4, MT1E, COMT, B9D2, SUSD3, ARMC3, CYBA, SUGP1, DDC, BLVRA, PPA1, TUBB4B, TSPAN18, ANK3, TBC1D17, HNRNPDL, UGT8, TNFRSF19, PAN2, PATJ, CUTA, QPRT, COL18A1, IL10RB, JAG1, RPS27L, TEKT2, HOOK1, ZNF281, CCN1, ASPH, PCBD1, CIMAP3, AP2S1, BCL2L1, TMEM176B, C6orf118, CTHRC1, ACAA2, NDUFS7, BIN1, DRC9, PPIL6, HNF4A, DRAM1, SEMA3D, TRPM3, IFT57, RIDA, ATP6V1F, PMM1, TUBGCP2, LIMCH1, KIF13B, TMEM80, TMED3, CLEC18A, SYTL1, CLDN5, COX6B1, MPC2, ARHGEF16, CYSTM1, RAB29, BCAM, LRRC1, LRRTM1, RNF130, CYC1, MST1, PCMTD2, CAPN12, FBXO17, GSTM4, B2M, C16orf46, EBP, MYO6, ITGA1, SLC44A3, SDF2L1, GJB1, ATP5PO, BMPR1B, SLC9D1, RASSF7, CLEC18B, PSMD1, DOK6, RPS19, SDR39U1, PHYHIPL, ACMSD, UQCRQ, RPSA, KCNJ16, GRIN2A, RPL35A, IFT27, NT5C3B, SMPDL3A, MAFG, NIPA2, ADO, SCP2, SMTN, MAF, MRPL23, GARIN5A, COA4, AKR1A1, RPL17, GLYCTK, PMF1, ASAH1, MDH1B, CCDC146, KCNE3, CCDC24, PTRH1, SLC16A4, ALDH6A1, PODXL2, RPS6, KGD4, SNX7, CSPP1, CALM2, SPSB2, MRPL32, ODC1, FAT1, SMAD7, NEU1, PFN2, DECR2, ATP5F1E, GLYATL1, CRYL1, MDH2, CETN2, CDH6, DPCD, RBM47, RPS15A, PDZK1, WIPI1, FAHD1, GLS, CDIP1, RPS7, BEX1, PRMT9, TXN, MORN2, PKP2, ALDH2, DPH6, GPR160, FAH, NDUFB9, CHMP4A, RPL24, ASRGL1, SUCLG2, RPL27A, THBS1, DDX5, PTGR2, LYPLAL1, NHERF4, RPL18A, TECR, IFTAP, CLCN5, TPT1, STEAP2, PRDX6, RPL10A, RUVBL1, RPL8, FLRT3, PRR13, LEF1, BMP4, RACK1, PRRG4, ASS1, RAB5B, SCAMP5, SLC25A6, NUP50, OSCP1, BABAM1, CLDN1, FUS, RPL26, PARD6B, SLC22A5, KPNA6, STAU1, SNCA, CERT1, HMGB1, DPEP1, GPR162, CRELD1, LMO7, PAX8, NPC2, RERG, SEPTIN7, VMP1, GPER1, RHNO1, PRPF31, RFNG, PLOD2, DNM1, DBI, AUH, GLIS3, EEF1B2, LAMA5, CAMK2D, LYRM1, SHROOM4, SPEF1, SEPTIN10, RIPK2, MPP1, PPIB, EAF2, RPS5, GK, FMC1, MITF, SPATA2, NR2C2AP, BTRC, RABAC1, ATP5F1A, LGALS2, FUZ, CYS1, FANK1, PRKAR2B, ETFA, PCLO, ANGPT1, RFC5, SUCLG1, RBM38, A1CF, ENTPD5, ARHGAP24, ATP5MC3, EPHX2, ALDH9A1, LYRM2, DHRS4L2, PRELID1, ATP1B1, QTRT1, CDKL5, MGST3, KIF12, PLEKHA5, LRRK2, PKHD1, SORD, RPL19, BANF1, LFNG, GPX1, MT1X, HPN, SMIM1, PWWP3A, SLC32A1, ASB9, RPL27, NIT2, SAMM50, A4GALT, PARS2, CFAP70, ZNF503, ESRRA, CENPS, PCYT2, MACIR, TRIM25, MTPAP, TENT4B, DCAF8, COL2A1, MME, COX8A, LIPG, RPS2, MARVELD3, RGS10, ZNF385D, MTMR11, IGFBP4, PHGDH, GALM, SH3BP5, TMEM176A, DRC1, FBH1, UTP20, SETD3, PIERCE1, RRP9, RPL9, ALPL, TSTD1, CTSC, GPX3, CCDC198, NRGN, SMIM12, BLOC1S5, BPGM, CTTNBP2, DAB2, RPL14, CDK10, PRDX4, DHRS12, RPL34, ITGAV, CPPED1, RPS24, ATP10D, SLC3A1, FAM107B, PPP1R16A, SMS, IL32, RAB38, KRT18, COX6A1, CCSER1, KLHDC8B, KANSL1L, ACSL3, SYAP1, CAV2, RNF180, DAPL1, CFAP44, HSBP1, CLDN3, GSTK1, GLB1L2, RPL13, PRKAR1B, DALRD3, BIVM, ACAA1, LARP1B, SYNE1, TMEM150A, METTL9, CBX1, CPVL, CAPN1, ZBTB20, SENP8, COX20, ANP32A, VEPH1, PSMB4, CALM3, BCAS3, CTTNBP2NL, USP21, SERPINF2, ZSWIM6, TMEM169, IL17RD, SLC39A14, MOK, LRRIQ1, NIPSNAP1, TLE6, APH1A, SRSF2, CERS2, ATIC, POLDIP2, KHK, GSTP1, GPR176, MRPS5, AQP6, ARPC3, SOX4, B4GALT1, AK4, GCSH, HEXB, TATDN1, RPL10, GTF2H5, DRC4, CRABP2, SAMD13, SLC25A14, ZNF385B, ATF7IP2, RPL11, ACAT1, NEK11, SMIM15, RPS23, RPS3A, AGPAT3, SPINT2, CCDC191, DHRS7B, CCDC74B, ABHD14A, PLA1A, GPC6, ZNF226, DDX10, TMEM256, AKR1C3, RBMX2, FAM221A, DSEL, ETFB, SMIM24, WDR12, SLC2A11, WFDC2, NME7, MRPL15, DRC3, SLC39A4, UTP4, PTGR1, CCNG1, TTC38, EGFL7, RPL7, NDUFA8, MAP7, OLA1, APOM, C1orf210, SYTL2, BLMH, RASSF8, GRB7, MRPL11, LACTB2, ATP5IF1, SIAE, FBXL15, PHLDA1, RAI14, SNX2, USP40, TM4SF4, PLGRKT, PTMA, MDH1, CFAP298, HSPD1, GPR108, EPHA7, CHCHD5, EID1, ALDH1A2, PCP4, NEIL1, SNUPN, BSG, COX7C, EAF1, NPM3, RPS28, ZC3HC1, UBXN10, HOXA10, RGS14, SF3B5, LRP2, OXA1L, PLS1, IFITM1, MYG1, IFT20, FLOT2, COA3, ENO1, EMID1, SPAG8, WLS, COA1, DPP4, PEPD, IGSF10, ECE2, NME5, ARL4C, MED11, PRXL2A, ATP5MJ, SPA17, FARP1, TRAPPC2L, RNF114, SRBD1, ZNF701, CDK13, METRNL, OCEL1, SLC29A4, SLC16A10, ANAPC15

Column: 13073_2019_615_MOESM7_ESM.xlsx-Cluster_6-Gene
Caption: between hFK and organoid nephron cell types (Table 2, Fig. 3e, f, Additional files **7**)  Combined nephron conserved markers. Combined nephron cluster markers and associated GO terms. (XLSX 673 kb)
Genes (255): TMSB15A, CDH11, FAM111A, GJC1, ATP2B1, RPL12, PHACTR2, MEIS2, GTSE1, LYAR, SPINT2, SOX4, PHF14, HIC2, FAT4, ITGAV, VPS37B, KCTD10, RAI1, H4C3, TGFB1I1, VCAN, PCDH7, LRPAP1, AGTR2, VRK1, CALD1, ZNF880, GADD45A, C14orf132, COL2A1, MOXD1, TBX3, COL3A1, B2M, TGFBI, EPB41L2, ALDH1A2, AFDN, FBLN1, BASP1, ENG, ATF3, NUPR1, COL1A2, COL12A1, CAVIN1, NUP107, PDGFRA, RBM4, KATNAL1, RPS12, NOP14, DYRK2, ABLIM1, PCBD1, SLC8A1, LGALS1, SMARCA2, BCAM, RIOK1, PCDH17, KLF12, NSD2, GNG11, LIMCH1, GUCY1A1, ASPM, TSPAN15, PCLAF, COL1A1, CCDC112, HILPDA, NFIB, MMP2, COL5A1, NET1, FILIP1L, THY1, GNB4, ITGA9, OSR1, SPIN4, NR2F1, SRRT, DSE, QRICH1, POSTN, LDB2, KIF26B, PTGIS, ATP5MC2, KCNE4, ADGRL2, MAP1B, CD248, EIF3M, THSD4, FGFR1, RASL11B, ELN, EBF1, CEP112, ISLR, DACT3, STAT3, PDS5B, DOCK7, APEH, IGF1, COL5A2, SNAI2, MKI67, MIS18BP1, ATP5IF1, MEIS1, COL6A3, HINT1, PDE4D, MYH10, TAGLN, FOS, H2AZ1, SYNC, GPM6B, FAT3, PRICKLE1, UBR1, MDFI, PRC1, FOSB, PPP1R15A, FHL2, TOP2A, SEMA4C, PIK3R3, VAMP8, UNC5B, SHISA3, ZNF620, POLR2J3, TRMT10C, DUSP23, MMD, DAAM1, IGFBP5, CDK12, EGR1, MYL6B, MAP1A, TSC22D2, COQ5, PCDH18, CST3, B3GALNT1, SPARCL1, FLRT2, MTCL2, RPS18, ZNF532, EIF4G3, UBE2C, MFAP4, HMGB2, ROR1, CEP41, BSG, TLN1, WDFY3, EMCN, BEX1, NFIA, PLK2, AHI1, EPS8, MTHFD2, RBMS3, FBN1, RAMP2, COL6A2, PCOLCE, MEF2C, CENPE, PDGFRB, FZD1, AGO3, PLAGL1, FKBP14, CENPF, DIXDC1, UCHL1, NBPF1, PCDH9, PIK3R1, TCEAL5, CYP1B1, TIMP2, RPL28, IGF2, HELLS, GPSM2, ETV1, GON4L, LARP6, DDR2, ATP6V0B, SPAG9, ACTA2, ABCA5, HOXC8, SLC35E3, TPM2, TCF4, ARL4C, COL6A1, MRPL44, NRXN1, CEP250, ZBTB8A, OGN, REL, PRPF19, RYBP, TPM4, COL14A1, SH3PXD2A, ZNF93, ESCO2, CXCL12, SLC35A5, ITGA4, AHCTF1, ECT2, PPDPF, PLAC9, COL21A1, CCDC80, PSD3, NDUFB7, ANKRD36C, FN1, LRP1, TCEAL7, CHCHD2, FAR1, BLTP1, RND3, ENC1, FBLN5, CNN3, FBN2, SMC4, TNC, CWC27, IFT74

Column: 13073_2019_615_MOESM7_ESM.xlsx-Cluster_6-ENSEMBL
Caption: between hFK and organoid nephron cell types (Table 2, Fig. 3e, f, Additional files **7**)  Combined nephron conserved markers. Combined nephron cluster markers and associated GO terms. (XLSX 673 kb)
Genes (254): MTHFD2, RAI1, NR2F1, B3GALNT1, FAT4, MFAP4, EBF1, NFIB, LRPAP1, TAGLN, COL12A1, DUSP23, AGO3, COL6A3, ZNF532, SNAI2, TCEAL5, GTSE1, EPB41L2, STAT3, IFT74, FILIP1L, KATNAL1, FOSB, COL21A1, H4C3, ATP5MC2, SLC35A5, PSD3, DDR2, PLAGL1, ARL4C, HINT1, POSTN, CEP41, PCDH17, SMARCA2, ANKRD36C, SPARCL1, HILPDA, MMD, UNC5B, MYL6B, COL6A2, QRICH1, EGR1, ESCO2, MIS18BP1, CEP250, TBX3, COL2A1, SH3PXD2A, SPINT2, PHF14, PCLAF, RPS18, CENPF, TCEAL7, RPL12, BEX1, FKBP14, NUP107, COL1A2, BCAM, LARP6, TGFBI, ATF3, DACT3, RND3, ATP5IF1, APEH, PDS5B, VRK1, WDFY3, NOP14, PIK3R1, RIOK1, ASPM, FBN2, TGFB1I1, FAT3, ENG, SYNC, MAP1A, FOS, GON4L, ROR1, DAAM1, CST3, BASP1, MRPL44, PCOLCE, SPIN4, ACTA2, COL6A1, GNB4, SPAG9, MEIS2, PLAC9, RYBP, LIMCH1, RPL28, PPP1R15A, CENPE, UBE2C, NDUFB7, PCDH7, PRICKLE1, ATP6V0B, ZNF93, TNC, ENC1, CNN3, CEP112, CXCL12, MAP1B, SMC4, SLC8A1, ATP2B1, DOCK7, FBLN1, NSD2, NUPR1, FAR1, ZNF620, CD248, MDFI, KIF26B, NFIA, MTCL2, TRMT10C, PLK2, TMSB15A, VCAN, DIXDC1, VPS37B, ALDH1A2, LGALS1, PHACTR2, CCDC112, CAVIN1, SOX4, COL14A1, AHCTF1, UBR1, NRXN1, LDB2, KCTD10, RAMP2, TIMP2, PCDH9, TPM2, KLF12, VAMP8, CCDC80, OSR1, B2M, GNG11, ISLR, FN1, COL1A1, NET1, DYRK2, FGFR1, ELN, BSG, CYP1B1, TPM4, FBLN5, TSPAN15, THY1, MYH10, ITGA9, OGN, HMGB2, COL5A2, REL, PDGFRB, FBN1, PIK3R3, UCHL1, LRP1, EPS8, DSE, PRPF19, H2AZ1, AHI1, IGF2, PDE4D, ABCA5, PCDH18, KCNE4, FLRT2, IGF1, LYAR, BLTP1, SEMA4C, MKI67, GADD45A, MEIS1, MEF2C, ETV1, SRRT, GJC1, COL3A1, FZD1, COQ5, THSD4, TLN1, ZBTB8A, ZNF880, CALD1, HELLS, RBM4, ADGRL2, EIF3M, CDH11, MMP2, NBPF1, AGTR2, GPM6B, SLC35E3, EMCN, HOXC8, ABLIM1, CDK12, PRC1, HIC2, SHISA3, PTGIS, PCBD1, RBMS3, TCF4, C14orf132, RASL11B, COL5A1, RPS12, GUCY1A1, FAM111A, PPDPF, EIF4G3, ITGAV, ECT2, ITGA4, FHL2, CWC27, PDGFRA, TSC22D2, IGFBP5, CHCHD2, TOP2A, MOXD1, GPSM2, AFDN

Column: 13073_2019_615_MOESM4_ESM.xlsx-Filtered_group_DE_GO_results-gene; 13073_2019_615_MOESM4_ESM.xlsx-DE_signature-Gene
Caption: (C) clusters including five stromal clusters (C0, C1, C2, C3, C9), an endothelial cluster (C**4**)  Combined conserved markers. Markers conserved between organoid and hFK cells within combined clusters and associated GO terms. (XLSX 77 kb)
Genes (367): MARCKSL1, NPHS2, CD24, RBP1, RAC1, HBA1, PPDPF, GPC3, RPS25, SDF4, DRAP1, ZFAND2A, IER3, COL9A2, NPW, TRA2A, MCL1, CALD1, TMSB4X, G0S2, KHDRBS1, BST2, NEFM, SNRPG, COL2A1, U2AF1, NDUFA3, NUCLEOLIN, COX16, RSRC2, PET100, STUB1, RPS27, TMEM165, RBM27, SERINC2, RBM25, GNG11, FGF7, GUCY1A1, CTHRC1, LMAN1, CXCL12, MATR3, LIMA1, DCN, JUNB, HMGA2, RPL34, SYNE2, ODC1, ZNF518A, CRABP1, HSPA8, PMAIP1, TCF21, RPL26, RPS28, STAT3, S100A11, LRRC17, EPB41L2, ARF4, BNIP3L, FOSB, TAF9, IGFBP6, SULT1E1, RPL41, SINHCAF, RPL36, HSP90AB1, RPS17, HNRNPA2B1, HLA-DRA, CPB1, ARMCX6, RCN2, GTF2I, LUM, RGS2, CYP1B1, OST4, UBB, ZFHX4, YWHAH, TRA2B, EPN1, PCGF2, FIBIN, PTGES3, COL3A1, PPIB, HBA2, NDN, LUZP1, CRTAP, SHISA3, MZT2B, CLDN11, HBG1, TGFBI, EGR2, NR4A1, NES, APP, MCRIP1, RPS29, TNC, MYH10, ACBD6, HMGA1, TCIM, HES4, NACA2, RPN2, PPIA, BTG1, IFITM2, EIF1, MT-CO2, RPL37, RPL39, RAI14, NDUFAF8, ATF3, PPP1R15A, VCAM1, CHCHD10, NICOL1, NTRK2, EEF1A1, AKAP12, ATP2B1, HSPA5, CCN1, HLA-B, RSRP1, BANF1, ATP6AP2, IGFBP5, TAF7, RPL17, PGF, DAAM1, DUSP1, NDUFA1, PRPF38B, ZNF580, H2BC12, NASP, SAT1, SSU72, RBM39, CLTB, PGAM1, MIA, PELO, KIF5B, RBM8A, TIA1, POLR2L, CTSC, APOE, SNRPN, PDIA6, MAP1B, IGFBP7, DNAJA1, NDUFA13, A2M, CNN2, OLFML3, GGNBP2, IL11RA, CALR, ANXA5, ATP5F1D, SYT1, ELOB, THBS1, HSPB1, CMTM3, CCNL1, POSTN, FOS, MXRA8, MT-ND3, JUN, RPL36A, EIF5, PNRC1, DNAJB4, SERPINH1, UQCR11, NME4, CKS1B, RPS27L, MRPS21, PRRX1, PCOLCE, IFI27L2, NOP53, HSPE1, EGR1, HBG2, TM4SF1, MEIS2, IRF1, SH3BGRL3, MDFI, PSAP, CACYBP, HSPA1B, C1QBP, MFAP4, SOX11, TAGLN, PRSS23, PTMS, HMGN2, BRK1, NDUFA11, CLIC5, ID3, SMIM10L1, EIF4A2, UBC, GATD3, C7, MT-CO1, RPL21, ATP5MK, MAGED2, H3-3A, BTG3, POLR2J3, COL6A1, DYNC1I2, HSPH1, HMGN1, HBB, LOXL1, DNAJA4, TMEM160, FILIP1L, KLF6, SREK1, ATP5MF, BAG3, RPL38, IGFBP3, KRT10, EMCN, SRSF9, MYL12B, CHD2, HNRNPA1, SMC3, COL1A2, ALDH1A2, HSPD1, MFAP2, MAB21L2, COMT, PTN, HLA-E, ARGLU1, CD74, MTCH1, HERPUD1, NNAT, ADM, CHCHD2, LAPTM4A, SERTAD1, SOST, SRSF11, COL21A1, NUDT4, PFN1, RPS21, BOD1, ADAMTS1, PBX1, AHSA1, CAT, HSPA1A, AKR7A2, PNRC2, CHORDC1, H2AX, GPBP1, RPL22, TXNIP, TPM1, H4C3, RPS10, DLK1, HSP90AA1, CDC26, UBXN4, DPP6, DUSP23, ZFP36, TOMM40, NBDY, GCSH, CXCL14, SPARC, SSB, PLK2, RPL7, TPR, RPS26, EBPL, ATP5ME, CCT2, PRELID1, PRCP, ROMO1, METTL9, CD55, HSP90B1, BTG2, UQCR10, COX6A1, SF3B1, PSMC1, ATP5F1E, TMSB10, EIF4A1, MRPL18, MEST, RPL37A, ZNHIT3, HACD3, PDIA3, PSMB3, TMA7, DDIT4, CLK1, GADD45B, FBLN5, DNAJB1, B2M, LDB2, HES1, UACA, MAFB, CCL2, YBX1, MYC, CENPV, SLIRP, PPP1R12A, ZNF90, MAF1, ITM2A, FHL2, MARCKS, TRAPPC1, PODXL, AGTR2, HSPA6, TCP1, MAB21L1

Column: 13073_2019_615_MOESM4_ESM.xlsx-Filtered_group_DE_GO_results-ensembl_id
Genes (365): GGNBP2, DDIT4, LMAN1, RSRP1, HBB, DPP6, MFAP2, DYNC1I2, HLA-E, NUCLEOLIN, PELO, MEIS2, NDUFA11, COX6A1, COL6A1, IFITM2, TRA2A, GUCY1A1, PDIA3, ATP5MK, CCT2, CALR, A2M, CCN1, ZNHIT3, KHDRBS1, MAB21L1, MTCH1, JUNB, NPHS2, CMTM3, PODXL, SRSF11, CCL2, POLR2L, IGFBP6, FOS, SLIRP, ADAMTS1, RPS27, ARGLU1, CD24, CYP1B1, TIA1, LAPTM4A, OLFML3, NACA2, HMGA1, NEFM, IL11RA, PSMB3, HSPB1, TCIM, SOX11, RBM39, DAAM1, RPL26, HSPA1A, RBM27, H4C3, NTRK2, HSPA1B, ATP2B1, TAF7, HACD3, ZNF580, MYH10, IGFBP7, CLK1, SYNE2, PDIA6, NDUFA1, PRPF38B, HSPA5, FBLN5, PRRX1, NME4, FGF7, LDB2, RGS2, LUZP1, DUSP1, PET100, NDUFA13, KRT10, PPIB, TM4SF1, POSTN, HMGN1, DNAJA1, GNG11, NDUFAF8, C1QBP, RPS29, RPL17, NICOL1, CLTB, PRSS23, NPW, TMA7, ARF4, UBC, RSRC2, COX16, GCSH, RPL41, GTF2I, DNAJB4, SERINC2, PCGF2, SPARC, CXCL12, SERPINH1, ACBD6, MXRA8, YWHAH, CD74, ATP5MF, SERTAD1, GPC3, ZFHX4, RPL37, CHORDC1, PCOLCE, PGF, RPS28, MCRIP1, EMCN, CHCHD2, COL1A2, SEPTIN7, UBB, CENPV, KLF6, SHISA3, RPL21, SYT1, CAT, UQCR11, HERPUD1, OST4, SNRPG, ATP5F1D, IFI27L2, RPL36, STUB1, CCNL1, MAP1B, ZFAND2A, PNRC2, NR4A1, PLK2, DUSP23, LUM, JUN, TNC, SEPTIN11, RPL36A, APOE, DCN, PTGES3, MYC, COMT, ID3, MAGED2, PPP1R12A, CTSC, YBX1, ELOB, G0S2, MZT2B, GATD3, THBS1, ADM, AHSA1, TCP1, NUDT4, MFAP4, MCL1, MARCKSL1, MAB21L2, HSPE1, TMSB4X, SMC3, TRA2B, EIF5, RPS17, HBG2, RBP1, EPB41L2, PSAP, UQCR10, HSP90B1, RBM8A, LRRC17, CD55, FIBIN, HMGN2, H2AX, MIA, TPM1, MARCKS, MAFB, GPBP1, ARMCX6, BRK1, CDC26, RAC1, IER3, MAF1, RCN2, ATP5F1E, ZFP36, ATF3, CHD2, AKAP12, HMGA2, U2AF1, NBDY, TCF21, EIF4A1, MYL12B, RPL22, ZNF518A, ANXA5, GADD45B, ATP5ME, B2M, HSP90AB1, HES1, HSPA6, SOST, MRPL18, EBPL, EEF1A1, BST2, CRTAP, S100A11, LIMA1, CNN2, VCAM1, NDUFA3, TOMM40, PRELID1, EIF1, LOXL1, PRCP, CHCHD10, CXCL14, PMAIP1, ROMO1, HSPH1, DLK1, APP, EGR1, PGAM1, CLIC5, EPN1, RPL37A, FOSB, PPDPF, EGR2, NDN, HLA-DRA, STAT3, COL9A2, TMEM165, RPL38, RPL34, TAF9, DNAJA4, CTHRC1, METTL9, UBXN4, HNRNPA2B1, HBG1, EIF4A2, BANF1, RPS26, PFN1, RPS27L, IGFBP3, NASP, PSMC1, HSPD1, BAG3, SRSF9, HBA1, PTN, RPS10, BTG1, RPS21, KIF5B, ITM2A, SNRPN, SMIM10L1, BTG3, SINHCAF, RPL7, IGFBP5, ZNF90, DNAJB1, H3-3A, HSP90AA1, ALDH1A2, HBA2, RPS25, RPL39, UACA, HNRNPA1, COL2A1, NNAT, SH3BGRL3, TXNIP, HLA-B, FHL2, RBM25, SF3B1, SSU72, BTG2, C7, TMEM160, TPR, TAGLN, NOP53, RPN2, MDFI, COL21A1, CALD1, TMSB10, AGTR2, HSPA8, CLDN11, PPP1R15A, SSB, PNRC1, MATR3, MRPS21, CACYBP, BNIP3L, CPB1, PPIA, AKR7A2, SDF4, FILIP1L, ODC1, CKS1B, IRF1, RAI14, SULT1E1, HES4, H2BC12, TRAPPC1, DRAP1, ATP6AP2, PTMS, BOD1, COL3A1, SAT1, CRABP1, SREK1, MEST, TGFBI, NES, PBX1
